Paper: PMC4838911
Gene lists read by software from the paper's tables and supplementary files (Rummagene). Names were converted to human gene symbols, whatever the organism studied; row order is not kept.

Column: srep24631-s2.xls-Protein-Unnamed_0
Caption: Supplementary Table S1
Genes (13): AKT1, BMAL1, CLOCK, CRY1, CRY2, EIF4B, EIF4E, EIF4G1, PER1, PER2, RPS6, SCP2, TEF
